Paper: PMC11618689
Source: Rummagene, which extracts columns of genes from supplementary tables. Genes are given as human symbols even where the study used another organism, and not in the table's order.

Column: 41525_2024_Article_444.nxml-Table_2-Gene
Genes (73): SLC6A1, TRNT1, CNOT1, CHD5, IGBP1, DBR1, ARID1B, BIRC6, SAMD9L, CHAMP1, SLC13A3, BCORL1, ACSL4, TRIM71, AR, DYNC1H1, CACNA1F, IL1RAPL1, PIGG, ARHGEF10, HUWE1, ATP7A, TNRC6A, TOP2B, YEATS2, NOTCH1, KMT2C, SCN3A, SRPX2, ADGRV1, DHX37, TFE3, KIF1C, TMEM151A, DCTN1, AUTS2, DLG4, ATP2B3, SMARCA2, ITPR1, CDKL5, NLGN4X, MPDZ, OPHN1, ARHGAP31, PCDHA5, WNK3, SLC7A3, MINPP1, FGD1, ZC3H4, NRG1, KAT6A, ASTN2, SKI, SYN1, PACS2, HDAC6, DMD, ARMC9, ZNF148, MECP2, SETD1B, PLXNA1, OBSL1, BCAP31, FRMPD4, ATP6AP2, ZMYM3, NEXMIF, SCN1A, CCDC22, ATP1A3

Column: 41525_2024_Article_444.nxml-Table_3-Gene
Genes (116): OR4E1, MCF2L, GEN1, DCAF8L2, DSP, GSTM5, UACA, ZNF217, DHX34, DET1, KALRN, SEC31B, CDK17, IRAK1BP1, ACAP2, FRMPD3, OR5H1, QSER1, TAFA4, ZNF444, RBBP7, OPN3, ATRNL1, PIR, MAGEC3, DLG3, ZER1, FAT3, TENM2, SMG7, ARID4A, SLITRK4, PKP4, MAP2, NCOR2, AMOT, FAM47C, GABRQ, SAXO1, TRPC5, COL26A1, SLC23A1, ZNF185, PWWP3B, GSPT2, WNT5B, STAT5A, SRRM1, ZSWIM8, FAM135A, SPATS2, RASAL1, P2RX4, TSPYL2, SLC49A3, ING5, GAB3, FAM171A2, EPB41L4A, MAN2A2, ZC3H12B, TSSK1B, ELFN1, NBPF8, FAM222A, CROCC, MTM1, MXRA5, SLC8A3, RBMX2, LONRF3, HP1BP3, GON4L, CENPV, MID1, ZNF630, GPRASP1, ZDHHC11, HIPK1, ADGRG4, CRACDL, APBB1IP, ZC3H12C, CSMD3, WDR17, CHIC1, ULK1, PASD1, FAM9A, TXLNG, PIK3C2G, ZFYVE9, KCTD16, MAGEC1, CNGA2, PNMA5, SPTBN5, NRK, GNRH2, MYO10, ARHGAP29, DRC11L, TBC1D30, IKZF1, ZNF845, HECTD1, ATF7IP, RESP18, ITPKB, LAPTM5, APEX2, PRG3, ATG4A, NRDE2, ZNF433, HECW1

Column: 41525_2024_444_MOESM2_ESM.xlsx-Supplementary_Data_5-Unnamed_8
Genes (617): MAGEA3, MAMLD1, ZXDA, OR52N4, TMEM177, PSG9, ITPRID2, GON4L, PIR, SHROOM1, SLITRK4, MYOF, RXFP2, DZIP1, NCOR2, GPNMB, SLC23A1, COL12A1, ATP2B3, SLC12A7, MRPL54, EFCAB13, NLRP8, TMEM151A, DGKD, LAMA1, LRRC26, GPR50, APOBEC3B, APBB1IP, CCDC124, SLC7A3, FAM47C, JPH3, SETD1B, STAB2, ARSL, CCDC171, PLXNA3, POTEC, LAMP2, UGT2B10, GALNT18, OR4E1, KIAA1614, ADCY6, JCAD, SACS, ZNF71, LYLDT1, SAMD9L, GPRASP1, ACAP2, MYO6, ADGRF1, GABRQ, PWWP3B, APEX2, NKRF, ARHGAP29, ABCA4, CACNA1F, SPINDOC, DLG4, UGT1A10, WNT5B, MCF2L, B3GNT9, CACNG5, TBC1D8B, NEXMIF, CFAP47, ELFN1, CMKLR2, SYNM, IVD, CES5A, IRAK1BP1, MAOA, PLD1, TSC22D1, KAT6A, ZMYM3, ZSWIM4, KCND1, OPRM1, OR6C6, PITPNM1, AMOT, PCDHB10, NRG1, PASD1, QPRT, NEDD4L, CPEB2, TSSK1B, IKZF1, VCAN, ELAPOR1, GPR153, RABGAP1L, SPATA31F1, PLCE1, AKR1C1, ARMC9, SLC8A3, DLEC1, CHRNE, SLC13A3, PARG, TCEAL2, HLA-DRB5, CCDC120, RABGEF1, GPRC6A, NPSR1, MAN2A2, CDKL5, SAGE1, SCN1A, DYNC1H1, CHIC1, PRM3, IFT122, OR11H1, EFL1, PKHD1, ZBTB7C, MINPP1, TRMT1, FABP6, OPHN1, AADACL3, MECP2, FAM171A2, OR6C70, CFAP69, DENND2D, CYBB, CLDN7, GOLGA6L7, ARAP2, ABO, KRTAP10-10, ADGRB1, TANGO6, POM121L2, MAP3K15, GPRIN3, PLEKHG3, MDFIC, LOC102723475, TMPRSS12, AIFM1, PSG3, NRDE2, USP4, CLCC1, ATP6AP2, ARHGAP31, TXLNG, OR4K15, KLRG2, BCAP31, ERMP1, IL1RAP, DCAF8L2, GRIN3B, WDR17, SEC31B, TRNT1, ZNF185, SRRM1, DKC1, ZNF419, CSMD3, RBBP7, GLMN, MAGEE2, BMX, MFSD1, USP26, CROCC, OPN3, CCDC68, SCN7A, P2RX4, HUWE1, FHOD3, TCHH, ATM, APOBEC4, ASTN2, EPB41L4A, PRB3, RBMXL3, SPATS1, NSUN6, CRTAC1, ULK1, TEKT5, RESP18, WIPF1, DHX34, GABRR3, C2orf76, OR4S2, FAM222A, RRS1, GARNL3, CDH23, CNOT1, ACAP1, MAP4K2, MNMIP1, DZANK1, PBXIP1, MACC1, CYP2F1, TXNRD1, FAM228B, TOP2B, MDN1, FRMPD4, GALNT6, GNRH2, OR4C16, MCIDAS, HECW1, APOB, SMG7, TYW1B, AP5Z1, TENM2, OR5H1, MUC12, TSPAN10, BRCA1, IGFN1, HTATSF1, STAT5A, TECR, MMGT1, GAREM1, GSTM5, IL1RAPL1, SPTBN5, CDK17, ZNF90, ZNF217, NALF2, FOXD4L4, MPDZ, ITPKB, IGBP1, BGN, KCTD16, DNAH7, OR51I2, GRAMD2B, OBSCN, POTEH, ZNF433, SIGLEC12, HP1BP3, SLC5A11, GRPR, RUSC1, NLGN4X, PLXNA1, ZNF213, SLC22A24, MROH2A, MCC, ZC3H12C, PALD1, ZNF544, DRC11L, TOGARAM1, SRPX2, FRMPD3, OSBPL7, MAGEB1, PIGG, TTBK1, PKP4, LONRF3, KRTCAP3, BRSK2, SYNE2, NBPF8, APOL4, KCNK13, ADAM9, KLHL34, ALPK3, TAAR9, SLCO3A1, ZNF444, RTL5, PACS2, PLBD1, LDHAL6A, GPATCH1, MYO15A, LILRB5, SLC16A5, NPHP4, MUC17, CHRNB4, CRACDL, PSORS1C1, DRP2, ZNF845, SSX1, CSAG1, PRAMEF10, DHX37, ENOX2, RAPH1, MAGEB6, PCDHA5, MUC16, CCDC22, LANCL3, TRIM71, DET1, GAB3, SYN1, ATRNL1, TMEM143, CYP2D7, PLEC, MAGEA4, EML3, FLG, COL26A1, PKD1L1, AUTS2, KIF1C, ACSL4, ATP7A, ACP4, MMS22L, ZNF41, MUC19, SERPINB11, H2AC6, NANS, SRGAP2C, DPH6, ZNF469, ANKRD42, ZAN, LRTM3, KIR2DL3, COL4A6, CNGA1, CYP24A1, DSG2, ZSWIM8, CHST3, ZNF829, PSMG2, UBE2NL, PIEZO2, GRTP1, BRCA2, PKD1L3, NRIP2, ANKRD36C, ARID1B, KIAA1671, ING5, WNK2, KRTAP10-12, ZER1, POLL, FAT3, CENPV, GLP2R, HLA-A, FAM135A, ZC3H12B, ACE2, ARL13A, RFX5, PLEKHF1, ZNF414, ATG4A, PCDHGA10, CXorf66, SPATC1, CYP3A5, FOXD4L5, MAGEC1, OR51F1, OR51G1, ADGRL3, MKI67, ARMCX1, AMER1, ARID4A, HDAC6, PHKA1, ERAP1, ZC3H4, SLC6A1, SHROOM2, NOTCH1, DUSP21, OSBPL10, TTN, BIRC6, PDZD2, COQ8A, OR8G1, PADI2, RP1L1, INVS, RBMX2, KRT83, HIPK1, SMARCA2, RAB40AL, FAM9C, SEC14L4, SLC45A2, RAB9B, TMEM25, CCDC66, LFNG, RBMS2, UACA, WWC3, KRT6C, C1orf167, CHAMP1, SEMA5B, AHNAK2, THTPA, VSTM2L, CEP72, PPP1R12A, KALRN, PIEZO1, IGFBP2, BCOR, SPATA31A6, RNF128, ARHGEF10, AIPL1, ZNF585B, GPR33, CHRNB1, MTM1, DCTN1, ASB12, CYP26C1, SLC4A9, CTSB, TSPYL2, MROH5, ZNF180, TRPC5, ZNF768, APOBEC3H, GARS1, C14orf180, CCDC40, GPKOW, PIK3C2G, DLG3, FBLN2, PRG3, CHD5, HS3ST6, BTBD19, ABCC12, MYO1H, SPATS2, NAA60, SPATA13, OR4C45, HECTD1, BCORL1, SCN3A, C11orf24, HMCN1, C3orf52, COL4A3, DAW1, NID2, PHF21A, HELZ, ATN1, ATF7IP, FAM9A, ZNF534, ITFG2, NEFH, YEATS2, FGD1, MID1, RASAL1, ADGRG4, OR5AS1, MYO10, COPG1, ATP1A3, CNGA2, ITPR1, TCEAL4, ZNF83, FOLR3, SLC22A6, LTBP4, ACTR8, HAP1, SAXO1, PRAG1, PLEKHA3, KIAA0319, CHCHD10, CLCA4, GOLGA3, MED28, HLA-B, QSER1, AVPR2, LAPTM5, SERINC2, MGAT4C, UQCRC2, TBC1D30, REPS2, PSG7, DGAT2L6, NECTIN2, ZNF701, TREX2, PNMA5, ADGRV1, MYCBP2, MT1A, SERINC4, ZFYVE9, PRKX, CCDC183, ZNF30, KIR3DL3, TSG101, KRT1, DMD, C22orf31, CSF2RA, PLXNB3, ARFGEF3, PABIR3, MTMR1, GSPT2, WNK3, ZNF23, ABCC6, ENO2, TAFA4, MAGEC3, ANKRD33, MUC4, EDA, SLC49A3, NRK, MCUR1, PLPP5, TFE3, SKI, PKD1L2, OBSL1, KMT2C, SH3PXD2A, DSP, ZNF717, TNRC6A, DHX57, PKP3, DDX19B, PRM1, CIAO3, CGN, ZNF148, ACTN3, KIAA0825, APOO, TBC1D1, TCP11L1, SYTL5, DBR1, KRTAP24-1, DCHS1, MUC2, H1-8, AR, ZNF630, IFTAP, MDC1, ZDHHC11, GEN1, FLNA, MAP2, TBX19, TGIF1, MYORG, N4BP2L2, MXRA5, GUCY2F, DNAAF11, ASAP3

Column: 41525_2024_444_MOESM2_ESM.xlsx-Supplementary_Data_8-Unnamed_4
Genes (189): TENM2, NRDE2, IKZF1, HP1BP3, FRMPD3, YEATS2, ATP1A3, KIF1C, ARHGAP29, KMT2C, GABRQ, UACA, COL26A1, MAGEC3, CNOT1, ITPR1, TSSK1B, ARHGEF10, FAM222A, GSPT2, OPN3, CSMD3, HUWE1, SETD1B, MPDZ, APEX2, DLG4, GON4L, PIK3C2G, OR4E1, GSTM5, NRK, SRPX2, MID1, SLC6A1, SCN1A, OPHN1, NEXMIF, FAM47C, NLGN4X, KALRN, CNGA2, MAP2, LONRF3, ZNF444, SLC7A3, MXRA5, BCORL1, ARMC9, SKI, TRIM71, RASAL1, GNRH2, ARHGAP31, DCAF8L2, GPRASP1, DYNC1H1, NOTCH1, ZNF185, ARID1B, GAB3, ZNF845, ZER1, ATP7A, FRMPD4, TRPC5, ITPKB, ZDHHC11, DET1, RESP18, HECTD1, DBR1, KCTD16, ACSL4, ZFYVE9, HDAC6, PIR, SMG7, FGD1, MAN2A2, IL1RAPL1, SAXO1, ATP6AP2, ZNF630, CHIC1, ZNF217, ING5, WNT5B, ZNF433, BIRC6, DHX37, MYO10, WNK3, SLC8A3, DMD, AR, ASTN2, APBB1IP, ULK1, CHD5, TOP2B, TXLNG, FAM135A, WDR17, SCN3A, ATG4A, SLITRK4, PRG3, EPB41L4A, ZC3H12B, QSER1, ZNF148, HECW1, ZC3H4, CCDC22, SEC31B, DRC11L, NRG1, DLG3, SPATS2, CDKL5, P2RX4, NCOR2, PCDHA5, NBPF8, FAM9A, FAT3, SMARCA2, CROCC, PNMA5, RBMX2, ZMYM3, ADGRG4, IGBP1, ADGRV1, SYN1, ZC3H12C, PASD1, TRNT1, ZSWIM8, PACS2, CDK17, TMEM151A, ACAP2, STAT5A, IRAK1BP1, OBSL1, MECP2, ARID4A, SPTBN5, RBBP7, AUTS2, DHX34, BCAP31, PLXNA1, TBC1D30, DCTN1, MAGEC1, AMOT, PKP4, FAM171A2, PIGG, PWWP3B, KAT6A, SRRM1, MTM1, ELFN1, TAFA4, TNRC6A, ATP2B3, GEN1, MINPP1, SLC49A3, CACNA1F, OR5H1, SLC23A1, ATF7IP, CHAMP1, SLC13A3, CENPV, DSP, SAMD9L, LAPTM5, HIPK1, TSPYL2, CRACDL, ATRNL1, TFE3, MCF2L
